Gene lists read by software from the paper's tables and supplementary files (Rummagene). Names were converted to human gene symbols, whatever the organism studied; row order is not kept.

Genes (222): IL32 EIF4E3 SLC29A4 SCN4B ADGRV1 FAM156A FLT3LG USP9Y CYP26A1 HAAO TLE2 GSTA2 SLC12A3 NDNF LPAR1 DEPDC7 EGR2 RASSF4 IP6K3 LAIR1 NUAK2 CEACAM1 GPAT3 GSTA1 NOX5 CD7 DUOX2 GBE1 ZDHHC14 KLK13 SLC6A12 TRPM6 MTUS1 SLC13A5 GPC2 C17orf78 MPV17L OLR1 FOXQ1 RPS6KL1 MID1IP1 TRIB1 WNT5B DDI2 ZACN MOSPD1 DENND6A TGFB3 PPARD TSPAN7 CLCNKA TMEM176A FGG COQ10A ABTB2 MT1X PLCXD1 GATA2 SERPINB1 SECTM1 HERPUD1 HILPDA RFLNB BCL3 KDM7A TLE6 COL9A2 TCF4 GRHL1 TSPAN14 APOA2 MGLL EFNB2 ITGA3 DIO1 LDLRAD1 DBP TCIRG1 CARD14 KLK4 BLNK IL13RA1 CD300LF ACHE MCF2L AHSG FLYWCH2 FAM78A PTK2B TMEM176B NECTIN1 ATP1B1 TMEM50B ATOSA BMF LRRC31 ZBED6 TOM1L2 YBX2 PLCXD2 ATP1A1 FGB ALOX15 PHOSPHO1 ISG20 MST1R SLC13A2 ADGRD2 HEG1 SLC17A4 AGXT TTLL6 CLDN7 NMI CLIC5 CKMT1B SAMD3 HR SPTBN2 DACT2 KCNMA1 IRF1 TERT HIVEP2 LIMD2 IGFBP7 SCNN1A AOC1 TBC1D4 SHH NPHS1 C1QTNF1 GAL3ST4 NFIB KITLG UGT1A1 TNFRSF9 ACSM2A CKMT1A SCN2B MUC3A TP53INP2 ABCB1 DOCK10 TMEM236 INPP5J APOL6 CD14 PRSS22 COL2A1 PKP2 ABCC1 PLB1 TMCO6 OXER1 DNAH5 FOS CHI3L1 HOXB3 UBA7 FGA FOXO6 SLC29A1 KLF9 TIGAR CDKN1A ABCG2 ALS2CL PCSK5 SSC4D GJB2 CD99 ZNF528 MAB21L4 OR2I1 ZNF44 B4GALNT3 TP53INP1 EML3 RUNDC3B MAB21L3 CSNK1D CDYL2 EN2 ICOSLG SLC16A3 KNG1 CLCNKB DUSP23 MLXIPL SAT1 INHBB TUBB8B SLC37A1 UBD ACSM2B STEAP3 SEMA6B CCL2 ERAP2 NPTX1 TMEM200C CCDC170 PTH1R B4GALNT2 TMEM51 ALPI TFAP2C ACER3 ZNF554 SULT1A2 SEMA6A DAPK2 STC1 TBCEL EHBP1 FOXN1 KLF13 PARP12 TP53I3 ST3GAL6 DNMT3L
Column: 41419_2024_6690_MOESM4_ESM.xlsx-T3_24_vs_Ctl_24-Unnamed_0

Genes (66): LDLRAD4 ZBTB43 C8orf82 CRIP2 CDH16 B3GALT5 UNC5B ADCY5 PNMA2 CDC42EP5 NRXN2 IQSEC3 TMEM191C CDKN1C LCN15 NYNRIN PLCH2 LCN10 SHC3 G0S2 MMP1 TMEM191B CDHR2 MSLN RNASE4 LDB3 SFRP5 KIF5A CAPN8 KLRD1 SULT1E1 WSCD2 RHOV HOGA1 RFLNA H2AC19 NEURL1 SERF1B ALDH3A1 ADAMTS15 CEACAM6 TMEM52 BSND C1QL4 KLF4 OTOF GPR153 TUBB4A MYT1 CELF3 IGDCC4 WHRN PLCD1 KANK3 CEACAM5 FGF13 PAH IGFBP2 NEU4 MTSS2 MTMR11 LILRB3 GPA33 SLC28A1 MOGAT2 PLIN5
Column: 41419_2024_6690_MOESM4_ESM.xlsx-T3_24_vs_Ctl_24-Unnamed_6

Genes (70): SH3TC2 HSD3B2 NRP1 NXPE2 TRPM6 INHBB ABCG2 ITGA2 UBASH3B GSK3B GAREM1 NDNF ALPP ALS2CL FCGBP TP53INP2 ARFGEF3 MMEL1 TINAGL1 UVSSA SLC6A12 MGAM2 KITLG KAT2B FGL1 ABCB1 LAMA3 ABCB4 G6PC1 RETREG1 TRPC1 SETD7 ARRDC3 ACSM2B ETV6 SLC7A11 KLF9 RORA SYNC TECPR2 TCP11L1 SLCO4A1 EIF4E3 SORL1 IRF1 MT1X PCSK5 APOD SLC5A3 DUOX2 CYP1A1 AOC1 F5 ALPG LPAR1 DKK1 TNFRSF11A SLC37A1 SULT1A2 NRCAM COL3A1 CYP17A1 MST1R PRSS35 ATP1B1 COL2A1 SCNN1A A2M B4GALNT2 HIVEP2
Column: 41419_2024_6690_MOESM5_ESM.xlsx-DE_genes_T3_NT_vs_Control_NT-Unnamed_0; 41419_2024_6690_MOESM6_ESM.xlsx-UP_0_5-T3NT_x_CTL_NT; 41419_2024_6690_MOESM7_ESM.xlsx-UP_0_5-T3_NT_x_CTL_NT

Genes (120): ACKR3 COL26A1 SLC27A5 SERPINA4 AQP8 RBP2 FKBP11 RPS18 TPSG1 TCEA3 SULT1E1 DENND2A ARHGAP23 SOX8 SCGN RPL12 HAL RPL37A SUPT3H PAH HOGA1 RPL9 TRNP1 HIF3A TAL1 AFP BCL2L14 RPS24 RPS12 COL5A1 MUC12 MAT1A NAT8 S100P FABP6 PRAP1 SUGCT RPL7A MAOA RPL22 RPL26 ARMCX6 ASGR1 APOA2 SETMAR GNG4 MLN SERPINF2 ISX PTP4A3 FSTL1 CPS1 PPP1R14A ADAMTS15 MFAP2 RPL5 SPEF2 ZNF581 NYNRIN SLC2A9 ACTL10 ADCY5 TTR MSN RPL21 SERPINA6 FIBCD1 SULT2A1 ISY1-RAB43 ATP2A3 RPL24 PDZK1IP1 GNB1L GFI1B CDC42EP5 TBCE RPL39 ASPNAT FTCD F2 TP53I11 IFI27L2 RPL17 PLTP RPL34 DUSP9 C1orf21 SHISAL2A RPS3A MORN3 RPS23 SLPI CLMB RPS29 CLDN19 SPOCK1 SPTBN5 APOC2 RIMS4 TMEM191C RPS4X IFITM1 FOLR1 ZBED11 EDA KYNU RPL10A CHST13 ARL4D LRRC31 APOA1 CD24 ERP27 SOD3 CD83 PDE3A SDC3 RPL36A HAVCR2 RPL7
Column: 41419_2024_6690_MOESM5_ESM.xlsx-DE_genes_T3_NT_vs_Control_NT-Unnamed_6; 41419_2024_6690_MOESM6_ESM.xlsx-Down_0_5-T3NT_x_CTL_NT; 41419_2024_6690_MOESM7_ESM.xlsx-Down_0_5-T3_NT_x_CTL_NT

Genes (1068): TP53BP1 MRM3 ILKAP TIGAR KLRD1 CWC22 NBPF9 PUM2 ADPRS MYBL1 PPFIBP1 FANCG PELI1 TUBA3D NR2C2AP LGMN SAP18 RSPH4A DNAJB1 ANXA1 SPDYE3 H3C6 MCM7 RAE1 PGR MASTL BCORL1 MYNN CHGA SMCO3 SETDB1 CLDN12 TAF1A PDE6G PAX9 AURKA RXFP4 BARD1 TMPRSS13 CAMLG RNMT POLDIP3 LDLR NBPF14 PRDM4 POM121 WDR82 CHIT1 SH2D3C HSPA1B MAT2B ATXN3 TRIM58 C8orf44-SGK3 ZNF676 ABHD17B GOLGA6L4 SWT1 NOL9 TBX20 ETNK1 NAT1 DIS3 TRPM5 CSKMT VSTM5 MDM4 CNOT4 ZRANB1 CRKL USP39 TBPL2 SLIT2 AASDHPPT KPNA2 RIT1 SLC25A38 KCTD10 ZNF674 CXCR6 ADARB1 CDH18 PRND SMAD4 RBM27 BCL10 SLK LYAR NOM1 TUSC2 ZBTB37 PTN SMG1 UBE2D3 PLCH1 TJP1 LECT2 STRIP2 MTMR7 TMED5 E2F4 CD68 ZNF367 CD36 NAGK KCNV2 S100A11 RBMX2 LRRTM2 SH3GLB1 HBA2 CCDC163 NUP214 PROSER2 UBE2L5 CCDC38 TRIM49D1 UTP6 NECTIN4 EIF1AY NDEL1 TFPT GIN1 RBM18 ZNF682 KCNE4 TCAF1 NBPF12 PTBP1 ATG2B KLRC2 FBXW2 HAUS6 CCDC74B RRN3 ZNF714 PDCD4 PAXBP1 TBC1D15 HSD17B6 GPN2 GRWD1 GPN3 RBM28 TFAM CGAS PLA2G2D TAF13 ELMO2 LCA5 CLPX ABL2 KLHL2 PPP1R15B ZNF304 ARNT NOS3 PDCD2L NIPA2 PRPF39 SURF2 PPP2R2A H3C8 RCSD1 ERVH48-1 PCDHGA2 MCMBP ZNF721 HDX ZCCHC12 CCDC59 MAGI3 TOLLIP WDR43 N4BP2L1 ZNHIT3 TUBA1A KIF2C CD300LD CDKL1 ZSWIM1 CFAP144 NBPF11 ZKSCAN3 SH3BP5L MATK ARIH2 C11orf58 STOM SGO2 RAB30 PLEKHG5 SNAI1 PAN3 MAPRE1 C8orf34 ATXN2L GUCA1A MCM9 SART3 NLRP9 KCNJ13 SREK1 DHX33 PMP22 CDC23 ZNF761 NCOA5 ZNF106 SCML2 MED20 ZCWPW2 KEAP1 NT5C3A SUPT6H TRIM22 AZU1 FAM89B PCDH9 COL4A3 ZNF622 ZKSCAN8 ZNF24 SNED1 RNF103-CHMP3 IL10RB OPA3 NBPF20 FTSJ3 ZNF585B PLEKHH2 ARHGEF2 RBM4 ADRA1A RRAGC TXNRD1 RBM8A FOXN2 TRHDE TNFSF14 YRDC CARS1 C18orf54 SETD6 ELAPOR1 USPL1 CLK3 UBE2A CRYZ RAB14 PGBD1 HSPE1-MOB4 HERC5 CGNL1 CENPL MYO16 SNX11 ANKRD30BL NT5E ZNF844 UBE2S GOLGA6B CA8 NOCT ZNF112 TZMP1 EGFL8 YARS1 ARPC5L ZNF595 MCRS1 RIMBP3B MAGEB5 TRA2A SYP SEC14L4 PRP4K ZGRF1 SNRK CNTF RLIG1 THSD4 ZSCAN9 RFWD3 POLR2C WAC XPO4 TASOR2 SLC35G6 BAZ1A TAMALIN GPR137 ABCA12 CD200 SLC2A12 C1D SKA1 DDA1 ZNF586 ACKR5 OVOL1 USP4 LRRC8E CYLC2 NGDN LRRC31 DPH2 FOXO3B FOXD4L3 HMGN4 ATCAY KRTDAP MTFR2 TNFRSF10A MOSPD2 GDAP1 ATP2B4 IL36RN ARF1 STAM2 TRIM54 ZNF329 ELOA PSMB6 ELAVL3 PAFAH1B2 IFNLR1 HRH1 FGF13 RAD1 LHFPL4 AHCTF1 GFOD1 HSPA13 AGBL3 REG3G CHRM4 JSRP1 SETD5 CHMP4C YPEL5 NEDD1 DGKZ ELOF1 SPP2 TAF5L ANGPT2 COIL TYW3 TUBB3 ITCH BUD23 CYB5R2 SPRING1 PPP2CB SMURF2 NGFR TXLNA ZC3H11A MAEA ZFP64 FRS2 OSBPL6 DROSHA CKLF-CMTM1 RALGPS2 SELE HTATSF1 INCENP NOL6 PIP4P1 MTBP ZNF776 C2orf81 LLPH SIRAL1 KCTD9 CCDC82 CLN5 PCDHGA3 BAG4 SUCO SPTA1 ASB3 DNAH7 PHLDA2 MRPL13 RP2 MIXL1 LUZP1 TBC1D17 HOXA4 MGA TVP23B ZNF836 MRTFB SLC25A44 DCTN4 YTHDF2 GRPEL2 SLC25A33 MPZ ZNF816 EIF3G STK40 SNRPA1 ATXN7L3 SRP68 CEP20 POC1B-GALNT4 SCEL VAPA ARHGDIA PNO1 LDLRAD4 CEP76 MED21 IER2 SRSF4 AP1AR PCDHGA1 OR51L1 ARAF LYSMD3 MTCH1 KPNB1 CCDC74A ACBD3 CILK1 SP9 KRTAP9-6 GTF2E1 SUPV3L1 SNX16 SERF1B SCRN1 PTGER3 ARIH1 CABP1 ZNF260 FRG1 SLC25A36 JCAD RPF1 GUCY2C EDN1 KIF23 GABRB3 RNF135 MITD1 SCAF4 CCZ1B ACVR2A CABYR USP47 PHIP KPNA5 ERN1 MED30 NOVA2 AK6 NARS1 PNISR HIF1AN BDP1 GDF9 TSSK4 ARCN1 FBXO47 ZFP1 ZFAND2B PTHLH DRD5 ZNF519 C5orf24 GNAI1 MTX3 PDCL S100PBP KCTD5 ZNF23 EMP2 PCDHGA7 TSSK2 HOXC6 COPS7B PLPPR1 OR8G1 MTPAP THAP1 RAB27B LMTK2 RABGEF1 MIER3 DDX52 SPIC SV2C CTRB1 C18orf32 ARC HAT1 C12orf57 KATNA1 C2orf42 HAUS2 SMIM13 CHMP5 HSPB9 EIF2B1 VPS11 CLP1 HARS2 NR6A1 LAMP3 SURF6 RAF1 RIF1 PROCR ARPC5 MARS1 FILIP1 PLRG1 ZUP1 CMTM6 SERPING1 INTS6 GMEB1 NADSYN1 DNALI1 RUNX2 CELA3B SOCS6 SERINC5 XG TBC1D28 PLA2G15 DNTTIP2 NOP16 TRIM26 COX6B2 SETX BOD1L1 TMC7 NDUFAF1 ZNF611 CDC5L SLC20A1 PIEZO2 H4C4 CHGB SUDS3 SLC36A4 LTV1 UGT2B4 TMEM151A SOAT1 CREB5 B4GALT5 SP8 ALKBH1 SLC39A1 ZNF347 SGTA POLR2B IRX2 HNRNPCL2 CLK4 BTBD7 GAPVD1 SUPT16H NKAIN3 GABPA SRSF11 CYP39A1 GCC2 ARHGEF28 ZNF716 ZNF738 VIRMA SIX4 NSF ARL9 MPHOSPH10 SELENOK CHD3 MINDY2 ZDBF2 SLAIN2 CRISPLD1 SFT2D2 GORAB POP1 EIF4E2 TPPP3 MORF4L1 YJU2 ZNF430 SMC5 TIPARP UBC ZBTB16 ZNF670 CEP68 TOR1A PCDHA4 MBD4 SASS6 KAT5 IL17C MMP13 CABP4 ARL14EP BZW1 ACACB TRAF3IP3 HELZ OR10H1 SRRD VPS72 ULBP1 CA5B C1orf167 LSM3 EXOC5 CSGALNACT2 SELENOW SIRT1 WDR46 C19orf44 TBC1D20 ZNF165 RPAP1 KMT5A RFTN1 TXNDC16 NCAPD2 FBXO38 TMC2 SEC16B C1orf216 FBLL1 ZNF471 VPS37C FAM220A MTRFR SLC39A9 DR1 HAUS3 ZDHHC5 SOCS1 CDKN2D TAF2 KLHL33 ELL3 TUBGCP3 RGMB PRSS37 CASP3 IFITM2 TTC21B APELA EDRF1 APC FBXO3 HEY1 FAM131A KAT6A TOPBP1 CCNE2 INTS10 USP42 NUP42 HMCN1 PPP1R16B CCDC28A HROB TAF4 DDX25 ZNF267 PCMTD1 BAHD1 NBPF19 GTPBP4 PAF1 SHOC2 ISG15 RBM48 ZFR TMEM59 PRDM2 OSBP DDX3X CEP295 SLTM NRBF2 ADH1C UHRF2 CLDND1 RBM15 NRAS ANKLE2 HERC6 NIPA1 POLR2D ZSCAN25 SMU1 ZFHX2 CDKL3 NARF BNIP2 GCH1 CASP4 SPTSSB UBE2D1 FBXL3 TFB2M YWHAB RPP21 UIMC1 NBPF26 CDKN1C MRPL18 C10orf53 ZNF26 NWD2 STX19 PLA2G10 SEC61A1 IMMP1L SERPINB8 KLF4 EPG5 DDX54 HOXB4 DCP2 ZFP2 CASP8 KLRC1 GLYR1 RINT1 NKX2-1 BRPF1 LY6G6F-LY6G6D PDHX GOSR1 USB1 TFCP2L1 ZCCHC9 DENND2C RASSF9 AHSA1 GADD45A STXBP5L SPINK5 RABIF GTF2B MIDN MCL1 PYROXD2 CMTM2 PNRC2 ACER2 STON2 ZBTB39 VWC2 KCNMB2 YTHDF1 SECISBP2L FTL SFSWAP ELOC MACROH2A2 ID3 REG4 DDX39B WHRN CPSF6 MCM3AP CMTM3 SKIL SPDYE2 VSX2 TNFRSF10C IQCB1 AGFG1 KHSRP TAGAP BTBD10 MTHFD2 AP1S2 THUMPD2 RFX6 PUM1 KBTBD2 FRG2 DCK SMYD1 UBE2K NEGR1 SKI ARSK PIWIL3 RNF103 COQ10B ACYP1 BTK FARP2 NIPBL C9orf78 REP15 EEIG2 DICER1 RSRC2 ZNF99 TWF1 RGS22 NUP43 KHDC1L EXOC3 CRNKL1 TOPORS FNDC11 SLC7A8 CCL26 SENP1 RANBP2 INPP1 ITPRID2 UBE4A ZNF202 ZNF511-PRAP1 GPX8 FEM1C VPS35L CCNDBP1 ZBTB6 TATDN2 PTPN22 C3orf38 L3MBTL2 SPOCK2 ZNF782 FSTL5 ZC3H4 COG3 NCAN SLC9D1 ING3 TRMT6 NUF2 CCDC134 DERL2 RAB5A KHDC1 RP1 PHAX FAM24B POLR3C INO80E LTN1 NPIPB8 ZNF441 STAT2 GSKIP CATSPERB TTF1 UBN2 JHY H3C3 KBTBD4 PSMD2 SLC7A11 TMCC2 FAM186A SDAD1 TTK SGO1 UTP14A OSER1 QPCT NTNG2 ZNF211 KIAA1210 OR4D1 ETF1 RPA1 GTPBP8 DYNC1LI1 IRF6 MBD6 ZNF587B DSG2 BCLAF1 RBMS2 METTL4 NANOGNB USP37 ALS2 HAPSTR1 PLK4 ORC2 TRIM36 COLEC12 MYH8 NUP50 ZNF92 FUNDC2 ST8SIA4 ZC3H15 KRR1 ARSJ BEX2 LRP6 ZSCAN29 EIF2S1 DDIT4 RAMP1 STRN FAM222A SDC4 CEND1 ADH1B CFAP69 ANKRD50 GPBP1 SERPINH1 ALK RALBP1 NRIP3 BRF2 PIGG DUSP12 XKR8 UBE2Q2 WNK4 TRIQK ZNF705A DDX5 TNPO1 TEP1 POLB COTL1 RNF44 HS6ST3 DNAH14 HDAC3 MEAF6 THUMPD1 UTP25 HSP90AA1 ZCCHC10 TRIP11 ARMC5 C3AR1 VGLL3 CNTD1 ZC3H13 ENTR1 APAF1 RNF220 UBAP2L G2E3 EPC2 CD101 TMEM239 C9orf85 ANKRD18A UBIAD1 DDX24 DISP3 ZFYVE26 ESF1 ACIN1 RPAP3 TMEM212 SEC62 DNAJB14 CCAR1 SRRM1 DCX ITGB1BP2 BRCA1 PPP1R12B TRMO NPIPA2 VASP VPS26A ZNF529 CCDC186 PRELID3B RAD21 RBM4B TMEM182 AGBL1 DIABLO ESS2 RIOK2 ZSCAN12 ATF7IP DDX47 PARP2 MYL6 SAMTOR RBM10 BLTP2 TMEM50A HYCC2 KLF5 IQGAP3 GLYATL3 UPK1A SPAG5 STIL RASA2 ZNF724 GAS2 KIRREL2 FAM186B SERTAD2 CCDC174 IMP4 SMIM36 TUBA1C DBR1 CTNNAL1 TDG BEST2 POLR2K SAP30BP CHRNA3 PNMA8C FBXO30 CPHXL EOGT YTHDC1 FFAR4 NT5DC3 CFL2 RNF168 EIF2AK3 UBQLN4 OTUD3 FREY1 HCFC1 GAL3ST1 SMIM2 LEF1 WDR45B DNAH6 NBPF1 GCC1 PELO ZNF669 NOL8 TRIM13 FLNA NOP14 C18orf21 NCKAP1L CD2BP2 APOH HELB YEATS4 OR4C6 STXBP3 CYBRD1 NBR1 PROX1
Column: 41419_2024_6690_MOESM6_ESM.xlsx-UP_0_5-CTL_FOLFIRI_x_CTL_NT_Unique

Genes (451): TMEM94 SLC28A2 IKZF4 TRIM68 SLA2 SBF1 EFNA1 EBF1 APLP1 RFPL2 PRRT2 GTF3C2 FRRS1L RHOH FXYD5 PRR14 CHN1 MGAM2 SMPD1 RHO EFNA3 CORO6 FOXP4 MIIP DGKD WWC2 COL12A1 CNTNAP1 GRIPAP1 ABHD2 MUS81 SFXN1 SLC7A14 COL21A1 ABCB4 HAPLN4 KLK7 MAN2A2 CIAO3 MGAT4B PSTPIP2 UNC13D PHF21A UNC5CL ADAMTS18 HAPLN1 APBB1 ALPG GPR82 DYNLT4 DCDC1 RTP4 GOLGA6A PTAFR EEIG1 TMEM259 SYBU PANK4 PTH2R GARIN4 APOL1 PCDHA9 MPPE1 SLC15A3 C2CD2L CYP17A1 SRGAP2B LGALS9C PLA2G4D HYDIN B3GNT9 NXPH1 SRRM4 TRPM8 LDLRAD1 PLEKHS1 GSDME OTUD1 BCAM HLA-C ADGRF5 ARHGAP27 ABTB2 FAM151A NEDD9 TMEM116 MEF2C MOV10L1 CIART ANKRD35 MST1R SYDE1 POLR2J2 ALPI TMEM210 PDGFA FBXO44 TTLL7 ATP5MF-PTCD1 FRMD8 DKK4 GLRA3 THEMIS2 MYO15B ATP1B2 NWD1 CST1 ANGPTL4 FGD2 PDE8B GRIN2D GSK3B PLEKHA7 CALY CREB3L3 PTPN14 BTN1A1 RAD9B GABRA4 TMEM51 NACAD ZNF793 SLC2A3 CLDN7 EPB42 PZP RHOC ANKRD23 SBNO2 CDR2L GAD1 CD58 PINK1 LRP2 NECTIN1 PLAC8 NR1D1 DPYS OXER1 LTB4R YJU2B CHRNA7 NR1I3 SPATA31G1 SYNJ2BP-COX16 LRCH4 ZNF703 TIMD4 AOC1 KRT9 ANXA8 PLA2G2A TRMT9B KDM3A CYP21A2 OLFM4 SCAMP5 SGSM3 LRRC36 CAVIN4 SLC2A14 ATP1B1 CASP14 ANKRD37 RIPPLY3 KCNH6 UPK3BL2 IL15 ERF AGPAT3 DNAJC15 GOLGA6L10 SCARF1 PTK2B ABCB9 NXPE2 DOCK6 KIRREL1 UBQLNL FBXW5 OR5AU1 MYH9 GRIN2A LZTR1 IER3 UBOX5 CCPG1 LTBP3 APOL6 SLC9B1 TBC1D4 CAPN15 CNOT3 CD59 MBNL3 GOLGA6L9 DUOX1 PLCD4 RPS6KL1 COPZ2 SLC26A11 STYXL2 SLC28A1 RDH16 WDR91 CADM1 ZNF610 PPP1R14D SDF4 NFAM1 HLA-A SLC52A1 MAEL GRIN3A SPINT1 CCL15 TLR4 ITGA5 NFKBIA PNPLA1 SPINK6 GABRA2 CIDEC MYO9B WWC1 ANKRD29 WFDC10A TTN SELENON RAB17 PPCS ZNF540 CUL9 INHBB GDE1 L3MBTL1 SERPINA3 TAF7L UNC13A SYNE2 SCGB3A2 SLC6A8 CCDC107 LHFPL7 TMEM50B ZNF605 CALCRL POLRMT HCN2 SRSF12 RIMBP3 PHF8 ARAP1 PIK3R1 RAB11FIP3 CEMP1 ZNRF3 CD14 GCOM1 ACSM2A TNNI2 C12orf76 TEX11 KRT71 OTUD6A NOS1AP REEP3 GAL3ST4 HSD3B7 ZNF488 CAMK2G TGFBI TMEM213 IGFBP7 EPSTI1 PEAR1 THSD7A NMBR BRME1 PIK3AP1 GCNT4 UCKL1 DMRTC2 SCN4B FOLH1 MBOAT4 ITGAM CD160 CLDN15 TMEM253 TRPM6 IL4 SPARC TTLL3 CLUH TBL1XR1 PLIN2 DEF6 ETV7 CLEC7A ADA2 LRP4 TAPBPL C6orf132 CDC42BPG ZNF862 NEURL4 PARP15 PTPN23 GBA2 GGT5 SIK3 LRIG3 FLOT1 MAPKAPK2 BBOX1 PRKAB2 RUSC1 ANKZF1 LAMA5 GNB3 CACNB3 SPDYE16 FHIP2B KLRC3 FANK1 KRTAP5-5 TTPA PAAF1 LRP1 WDR37 ICAM1 PABPC4 TMEM236 COL7A1 ABCC2 GRAMD2B SH2D1B DGKI APOL4 PDE4D HACL1 HLA-B SMIM29 RPL10L ARHGAP6 GLB1L3 CARD10 DENND4B KCTD4 RNF183 BLNK PPARGC1B ABTB1 MLX CNTN5 SIGIRR PLCB4 FCSK SLC12A6 PLAAT2 EGLN1 ABCG2 NSG2 RBM5 CDHR5 ZNG1A PATL2 PKD1L1 GOLGA8N NIBAN3 C1QL1 FLVCR2 FAM43A CEP72 SZT2 HECTD4 ANXA8L1 NAGPA SCUBE3 WWTR1 DNAJC16 MAP3K19 ASB8 ALPP ADGRV1 PID1 CATSPERD OR7G2 CABLES1 JAKMIP2 BPIFA2 CATSPERQ OLR1 MLLT6 GDPD4 FUT7 MICA NAALAD2 DNAAF8 LRTM3 TRERF1 PITX3 GDPD5 RGS3 LRPAP1 SHROOM1 AKR1C3 LGALS9B ZNF230 LAMB2 IGIP ADCY6 RAB11B RCN3 PLCG1 OR7D4 MUCL1 GGA3 C3 LIMK2 ALDH3A1 MRC1 BRICD5 TLE6 BIN2 DSP NOS1 CORIN DYNLT2B KCNN1 FGF22 KRT12 PYGO1 FUT5 FBLIM1 PALM3 ZNF589 EPS8L2 FAM236B MYZAP KAT8 CASKIN2 OR7D2 INPP5J DENND5A EHMT1 DENND2B ABCB1 SPDYE2B PDE2A
Column: 41419_2024_6690_MOESM6_ESM.xlsx-UP_0_5-T3_FOLFIRI_x_CTL_NT_Unique; 41419_2024_6690_MOESM8_ESM.xlsx-UP-T3_FOLFIRI_x_CTL_NT

Genes (1594): CD244 OSBPL9 ITGA3 ACTN4 UNG CASK MRPL34 ARHGAP24 CPAMD8 TSPAN7 WIPI1 KCNG3 NLRP11 INTS6L YAP1 PRR36 GATM ZFAT UNC93A FKBP2 PLA2G4B FASTK POU2AF3 PTPRE STXBP6 SACK1F ZDHHC9 BTNL8 CACNA1E SDCBP2 TXNRD2 TCTA PCSK1N PEX16 RPS23 ABCA2 KLHL35 PPIP5K2 PDXP ECE1 TCP11L1 AGR2 PAGR1 ARMCX5-GPRASP2 PDLIM2 CD9 COL17A1 ZKSCAN2 COX7C FOXH1 CA9 TMEM25 PSD TINAGL1 IGSF1 C17orf78 RCN2 PORCN BHLHE40 CDK8 CYBA TMEM161A KIF9 ZFTRAF1 PHF2 INF2 SIPA1L1 TMEM86A LRRC56 SEMA3B SPACA3 ABHD14A-ACY1 DCHS2 ITGAL LPAR1 DGKA INSYN2B PGCKA1 LARP1B IL32 IL18BP ERG28 LHX4 ZNF414 CS ZNF74 FUT2 SNURF B4GALNT4 DENND1B MEIS3 ITLN1 N4BP3 GOLGA1 AURKAIP1 ZNF70 METTL26 NDUFB10 ENTPD1 SAMD13 CADM4 TFAP2C PLOD2 PPA2 ERAP2 NCLN SYNM SERPINB1 RNF141 RNF214 GNB1 CEACAM7 PSRC1 SLC39A8 TCF7L1 RBP5 SLC38A12 GPAT3 ABCA7 MRPL55 ERBIN SPATC1 WBP1 ZNF517 LRTM2 ITPRID1 OSBP2 DCST2 OGFOD2 SIAH2 THAP11 RBMX SHMT1 CPVL TUBG1 HPX CAMKV ZNF609 CYP2S1 FAM50A PFAS CERK ITGA2B FLYWCH1 ZNF214 SECTM1 UMPS CEP164 SLC36A2 P4HA1 TMEM219 TMEM98 SERPINB6 P2RX1 AGXT2 CCDC125 MBOAT2 ALPG ZNF740 HMGN2 DEPDC1B SLC25A23 CD8B NCMAP SORT1 FADS6 ARMC2 VANGL1 APOBEC1 KIF16B MYORG SLA NTPCR P4HTM WT1 TOM1 RAB24 DTNBP1 NPDC1 INTS1 MAPKAPK5 FAM156A SIMC1 RPL36A-HNRNPH2 C11orf52 TESK1 SLC28A1 KIAA1614 MAPKAP1 IFT54 ATAD3A KPTN CFAP210 ATG7 TRPC7 AGMAT RHOD SUCLA2 ACP7 MAPRE3 COL5A3 FRMD1 GOLIM4 SLC20A2 PNPT1 CUEDC2 RPS9 ACKR2 GPT2 GAS6 TNFRSF11B U2AF1 MYO7A FEZ2 CDCP1 SPIN2A SAMD4A PRDX6 NAGS FAM162A LEAP2 AK4 APMAP GRHPR FKBP10 POLA1 CALM1 LIMCH1 TLE5 ZBED6 LMF2 METTL25B A2M AZIN2 TPM2 CNGA1 ZP2 LBX2 SLC39A5 UGT1A9 PIH1D2 DCPS STK24 SEC11A C11orf86 LEKR1 ATOH1 EPOR PTPA FSTL3 HRC RAB3A ALS2CL PEX1 RGS11 TRPV6 PLCG2 EFNA1 VTI1A WNT10A PGPEP1 ODC1 SLC5A12 PTGR3 SP6 EPS15 KLHL31 ZSCAN16 P2RY2 P4HB SERGEF CPE RASIP1 SLC9B2 PIN4 GRK6 STARD10 USP18 PNKD STS AQP1 ARRB1 DEGS1 CARM1 POU2AF2 SFXN3 SLC26A6 VPS28 FADS1 ZBTB25 PACRGL NCEH1 FRAT1 ABHD17A TTC21A SHROOM2 CMC4 ABCA3 RNF149 CPNE5 SDCCAG8 SHFL SLC38A11 GPR160 SMIM24 LMBRD1 GPR157 PLP2 PLB1 KIFC2 SDHC GTF2E2 ADAMTS14 CYC1 INTS8 ZMYND12 KCNK5 CD207 AXIN1 MAPK9 BAIAP2L1 MPHOSPH9 HPGD FASN PRRG2 SYT3 FOXN3 TSHZ1 GNB1L PTEN MAGED4B GPT HSP90B1 NTN1 ZNF792 TBX10 TECR RPF2 CHPF2 JMJD7 NOMO1 TP53INP1 ME3 EFCAB12 PRSS36 GNPAT TECPR1 SLC9A8 CHRD STIMATE-MUSTN1 SRPK2 CAPN13 MCUB C4orf46 EDEM1 TMEM192 NONO PDE10A TSPAN9 GINS1 ZNF783 IFT122 MPRIP LRP10 INAFM2 SLC31A2 VAPB ARPC1B ALG5 HAPLN2 DAG1 SIRT5 PIGP DBP RADX CCNE1 CX3CL1 CARD19 LRFN3 AQP10 ALDOA MAN2C1 LRRC37A2 SYT13 MROH1 TMCO4 STK36 USF2 SERINC2 SYNDIG1L GSTM2 DNM2 TIMP3 FAM8A1 ANK2 STARD5 DNAJC17 TTC22 UBA3 IARS1 EIF3CL IGF2 CWC27 SPP1 LPP DELE1 DHRSX WASF1 ENPP3 SYNGR3 FBXO41 PDXDC1 GLYAT CPLANE2 BCAR3 BCR MOSPD3 PPFIA4 SLC2A5 CALML6 SRPX2 SLC22A5 BMP8A STK16 STMN3 SDHAF1 CDNF DENND5B CCDC87 NLK LYRM4 FAM3D TP53I3 CPPED1 KCNMA1 TMEM120B ACADM NSMF CBX7 RAP1GAP UBTD2 P2RX4 S100A6 ABLIM2 CREB3L3 ADAMTS10 CNPY4 TOX3 HNF1B EVA1C PANK1 NME3 RABEP2 PARD3 FCGBP EIF4E3 PPP1R3F MBOAT7 FOXO6 CRADD NKD1 ARRDC4 GSTA4 SLC4A3 KLF15 LRRC23 KYAT3 ORMDL3 TIMMDC1 FCGR2A PEX11B VPS13A ADAMTSL2 HKDC1 BBIP1 RNF224 TMEM191C MYO7B TGFBR3 LRCH1 C1orf115 AGBL5 SMARCAL1 HMCN2 KLK7 ENTPD8 RABL6 RGL3 ATG2A MS4A10 GON7 NDUFB6 LIG3 SLC17A5 GGT1 SLC17A1 BSPRY ELMO3 TSPAN2 ATRX NOTUM TRMT11 MT-ND1 HOMER3 ATP8B2 MUC17 LBP MIEN1 MEGF8 OSTC ODAD4 THAP8 COX10 PHB2 TPI1 DUSP23 FASTKD1 B9D2 SLC34A3 CDYL2 SLC25A12 SLC5A2 C4B CFAP99 ARHGEF16 EPHX2 STAP2 NUDT3 ZNF764 CMBL XRCC4 ANKRD36B THOC2 UNC93B1 C19orf33 ATG9B CDKN2B AIF1 FAM168A DNAL4 BET1L GUSB HNRNPR ORAI3 CEACAM20 PSORS1C1 TTC36 ANK3 PTK6 KCNQ1 NIPAL1 ESYT3 FOS NDST1 MARK4 ATP2C1 G6PC1 DYNLT2 CDK5RAP3 GDPGP1 LYST TRPV1 STIM1 FAM3A DACH1 TMEM207 TMEM161B TBC1D8 TTC32 ART5 TECPR2 PSIP1 ADCK5 GGH UBAP1L ERAP1 MTA1 NAA38 NPHP1 SYNJ2BP PRPSAP1 ITGB6 ARL6IP5 MTAP NDRG2 RAB7A MZT2B SLC2A6 PIK3CD ZNF285 TMEM272 GPR68 ZNF608 ZNF219 MOCOS RDH14 TUBA4B ARHGAP18 FUT6 C1QL1 PPP1R37 LPAR5 TSPAN15 TBC1D2 HID1 HHLA2 PEBP1 EFHC1 PDGFRB MRI1 G6PC3 FZD3 MESP1 NHERF1 OLFML3 CCNJL MXI1 ST3GAL2 PMM2 NFIX CTF1 ARHGAP35 SLC2A1 NRTN UCK2 AOC1 IQCJ-SCHIP1 G0S2 CNIH4 PIR IL36G GINM1 PGAM4 IRAK1 IL1R2 SLC35D1 APBB3 CDK5R2 RPL17 CEP128 ANAPC13 PTPN12 NSMCE1 PLEKHH3 FLYWCH2 IFT88 POLR2E B4GALT7 DUOX2 FBXL16 ZNF862 RTL8A BTBD9 TAT ANAPC15 NBEAL2 PRSS53 GSE1 AGPAT1 KLHL12 LHB ZFYVE19 C17orf113 PPARA DSCC1 RBMS1 POU2AF1 KIAA0319L ZBTB18 HEBP2 KIAA0319 ARHGAP28 C14orf93 SERPINA12 SNAP47 FOXD1 FPGT VKORC1 ING2 ADGRG5 FEZF1 GRIP2 PTPRK PLXND1 SLC6A20 SH3BGRL ARHGAP42 CFAP418 ELOVL7 PEX11A NDUFS8 DIS3L2 DGAT1 TAF10 MOB3A SEC23A VPS9D1 PWWP2A FBLN1 SPOP ARL14 GFI1 CCNO TSNARE1 RTL9 SELENBP1 ACKR4 TRIB2 SPIRE2 SLCO4A1 ACAP1 DNM1 EIF3H SLC43A2 KLF14 ECHDC2 SNX10 C1QTNF12 HEBP1 SLC2A10 ETFA GABRA2 TBX1 C11orf24 TERT KRTCAP3 VPS13C CEP57 DHRS3 GPC5 GNAT1 H2AC19 CLIC5 MIPOL1 AP3M1 MED28 CYFIP2 LONP2 UBE2D2 SSH2 PASK UFSP1 AGK PCBP4 HELLS EPAS1 TMEM238 AASS LIX1L NPM2 TFEC NR2F6 PARL BIN1 RBM19 DDT NFIB RNASE4 PKN1 SSC4D CD99 IFI27 SCGB2B2 KLF7 RIPOR3 PIM1 AKAP12 TTF2 IDNK SMARCC1 ZDHHC19 BAHCC1 OTUD6B KIF21B C2CD4C CLNS1A CSAD S100A4 TMSB15B SLC5A11 ENTPD2 SAMD14 TCF7 HLF PFKFB4 KRTAP5-1 SPRYD7 PDE2A POLDIP2 RPS15A MOGAT2 LOXL1 RRAS KLHL6 F5 SMARCB1 PHF3 ZNF415 MCRIP1 ZIC2 CEACAM5 ZNF606 ST3GAL5 ATP1A1 SLC6A7 RPL35A TSPAN33 PDHB P3H3 ORAI2 ETFDH PAX2 ACADVL PRELID2 NPAS1 PDZK1 IL1RAP ECI2 EEF1G ANXA5 RPL4 MRPL21 RPP40 ZNF19 PES1 IGSF8 DPY19L1 KCNH2 ERP27 PRMT2IP GTF2H2 RGS9BP PARG PLAGL2 TBX6 CCS ACE2 AMER3 RHBG CAPN10 TRIM29 SALL4 PHGR1 AAK1 ZC3H7B SLC15A4 PRR13 CFAP68 GNPTAB RSPH1 PRIM2 PTGES3L-AARSD1 PLCD3 MAGED4 MECR TNFSF9 ORM1 TNFRSF21 ACAD10 CRELD2 IGSF10 PTGR2 P4HA2 EML3 ZNF652 SLC17A3 UGT1A4 CACHD1 PGD SLC6A18 ERBB2 SLC25A42 MRPS28 ZER1 FAM110C TMEM185B ATP6V1F ADGRB2 ITFG2 AMDHD2 SHARPIN TMEM176A CFB TMC6 NAIF1 RXRB NIT1 RNFT2 VPS37D C11orf97 SH2B2 ENG UBE2E2 FNTB SCN1B PTGR1 ZNF780A MBL2 PAXX RNASEK ARHGEF12 CPZ BCO2 C15orf61 DND1 GLS DOCK4 DPM2 SLC12A7 COL11A1 S100A1 FECH PIP5K1B HDHD3 KDELR1 EPB41L1 SCN5A IL13RA1 PIN1 TNFSF10 AMOTL1 RPL18A SLC35D3 ETV2 PHOSPHO1 MCTS1 PLCXD1 SPATA2L KIAA0513 RUNX1 ALPP SLC29A1 FGF11 GRK4 BIVM APOBEC2 SPG7 CABP2 FAM120B SLC25A27 SLC25A17 FAN1 PAQR5 NAA40 BACE2 TTC7A ACO2 GDF11 TRNP1 CRIP2 TNS1 SLC44A4 RMDN3 CRYBB3 TAGLN2 COL4A6 CD151 AKIP1 CLMN MIEF2 SOHLH1 PTPRU RPL5 DCAF8 CFAP157 BORCS6 LYPD6 PI4K2A IL6R DENND10 ANKRD40CL TMEM229B DIPK1A PDK2 CHP1 HYAL4 VPS26B RAB4B NFKBIL1 GHDC SEC24D GLI1 SCAI IFT52 GNG7 SMIM10L1 MUC4 RWDD4 LYPLA1 TXN2 TIRAP FOXA1 HDAC8 PWWP2B MARCHF2 TMED8 LARGE2 SCAPER ATP6V0E2 TEF JMJD7-PLA2G4B SELENOH SOAT2 GCKR PAN2 CST3 TXNDC11 CRYBG2 SLC17A4 NSUN7 DNMT3A HIC1 ADGRL1 TMEM176B CAPN14 FBXO22 DTX4 KLB ROM1 SMTNL2 SLC22A7 TRMT61A TSNAXIP1 SLC27A1 CNTNAP2 STX4 NAB2 RNF186 KLHL5 ANKS6 ICAM5 SELENOO PDHA1 LGALSL MAN2B2 CLIP3 MARCKS UBE3B CCDC91 PLXNC1 MRPL3 UPP2 ISY1-RAB43 LHX5 PPM1J MINK1 GHITM AGO4 HABP4 PPP1R3D ANKRD37 EPHA10 ALG1 RPS24 SAXO5 CHMP2B NSFL1C RNF207 SAMM50 KSR2 ABCG2 RECQL5 CACNA1H WDPCP MZF1 RBKS MAPDA MSANTD3-TMEFF1 BCKDHA PKD2 SLC41A2 UBTD1 ESRP2 F10 MYO18A LPCAT3 ZNF75A ISM2 CNKSR3 LGALS16 ACOT11 C1QL4 PHPT1 RUSF1 COL2A1 PGRMC2 LAMA3 FYCO1 SCX CERS6 EEF2K ARHGEF10L MAPK3 UQCR11 GPC2 EMG1 TPD52 THOP1 SERPINC1 DIP2B AMBP ATP6V1C2 RCOR2 NBEAL1 LTB SPTBN4 UQCRC1 TMEM232 HAO2 EMX1 CAPN12 BRF1 FAM120AOS ERMAP SLC27A4 GRAMD1B NOTCH3 PLA2G12B KIF26B NDUFC2 OPLAH GTF2IRD2 RAB13 CYP27A1 MRPL23 ZNF581 ZACN MAPK4 PGAP2 BATF2 ARL17A ESYT2 COX5B DVL1 DISP2 TPCN1 SUFU RILP PDIA5 ME1 ELF4 MCRIP2 CLN3 PRMT1 NRN1 MEAK7 PTPRJ KLC1 SLC66A1 PPIP5K1 C9orf43 VKORC1L1 EDF1 TAB1 BASP1 RAG1 SPMIP4 ZNF768 CA13 ACSF2 PLA2G6 MTIF3 PKM RELL2 CAPN2 PCIF1 ASTE1 STRBP BBS1 TBL3 PPP2R3A CYB5D1 ITGB5 GSTM1 SNF8 CFAP43 DCAF17 UAP1 P3H1 VTN KLK6 EXD3 ABCA5 KLHDC8B ZBTB47 GPI LTA4H ADI1 SLC36A1 SSH3 UPB1 ZDHHC24 TEX2 ASPHD1 KDM4B TOMM40 SLC52A3 MTFR1 AGFG2 NAMPT SLC2A11 ENO2 NDUFV1 METRNL TSKU ZFAND3 RAPGEF1 PAX8 NDUFA11 ZNF438 SURF1 SULT1A2 MCAT SIDT1 FERMT3 ACTG1 BICRAL IGBP1 CKMT1A OGFRL1 MS4A8 FAM171A2 WDHD1 TNNT3 ANKS4B DMXL2 RBP4 BCDIN3D CNTROB MYH14 XPC SOWAHC SRCIN1 CACFD1 ALDH18A1 NSL1 PDIK1L KCNG1 DNAH1 MAPK12 SEMA6C CRACR2A PGK1 CAND1 ARHGEF10 CSNK1G2 LPIN3 FXYD1 SPRYD4 PARP16 PPIA THOC7 IQCE SNUPN POLR2H WDR13 ATP5F1E FOXRED1 IQSEC2 ROS1 CXCL2 RFNG UQCC2 HOOK2 QARS1 MISP3 POP5 SEMA4B NT5C DNAAF4 WDR7 TRIM55 TPD52L1 TACC2 MNT SOX13 PPIL1 AMZ2 NDUFV3 NUBP2 CACNA1G GTPBP3 EEF1A2 CLRN3 DGCR6L MAP3K4 MTCL1 ERICH4 SDHAF3 FPGS SMIM45 C3orf52 VPS8 PEG10 DYNC1I1 PHLDA3 MMP24OS MRPL48 PIGW PDAP1 RNF223 CYSTM1 RPL13 FMNL1 RASSF7 ZFP69 S100A13 STIM2 BLVRA MICAL2 ITGA7 FRYL IFIT1 OGDHL CAPN3 SWSAP1 ABHD6 STRA6 SLC35E2B MZT2A FAM174A AKR1C1 ENPP7 ZC3H6 CFAP410 FUT8 RPL13A DNASE1 CKMT1B PRR15 GIPR CHRNA2 TMEM101 LONP1 ZNF22 MESD CTNS LMTK3 ESPN PLXNA1 ZSWIM5 CDC25B POLI TMEM171 RPS6KA1 UGT1A8 STK33 ABCC3 KCNK15 JAG2 MRPS18A IGFBP4 MUC3A RAB11FIP4 KLHL13 ZNF281 TEAD3 PARP10 ANKRD9 ISOC1 MICALL1 PSME1 UTP20 MYCN MRPS6 TMCC1 KIF14 AP2B1 TCN2 WDR27 RARS2 SLC30A4 DDI2 SLC13A5 CTSH LETMD1 TMEM52B ICOSLG LYPLA2 SERPINA5 HSD3B1 AOAH NOTCH1 TRIO FAAH2 STON1-GTF2A1L PGLYRP2 CCR1 ERGIC2 PTCH1 NDUFA9 POLL HNF1A TMEM179 PRDX3 PCSK5 RWDD2A RNPEPL1 CCDC116 PHKA2 PFKFB2 CYCS SSTR1 YBX2 SMPD3 SLC67A1 HIP1 MSI2 PAQR6 RASAL2 SLC35B2 EHD3 SLC8B1 ZNF320 KCNJ11 TFAP2A CAMTA2 GPX4 COX8A SEPTIN1 MTHFR DPF3 FGR C4A PICALM SRRM3 PKD2L1 TMEM14C CDC37 GALT CD82 LHX6 ST3GAL1 SEPTIN3 RFX3 NDRG3 SMIM14 IYD PKIB TDP1 CIMAP2 TRAF3 SH3BGRL2 LGALS3BP CYP2C18 LIMS2 GMPPA FCAMR COX5A ANKRD33B CNNM2 PHLDB2 CPSF4 PIF1 RAB43 MTA3 KCNF1 NAP1L2 HES4 PDGFC VPS13B KLK13 ARPC4-TTLL3 PTPRT PPP1R16A SLC6A9 CDIN1 PAK4 TM6SF2 GLRX3 KIAA0232 RPL27 DUS1L PATJ HTR1D SLC38A3 HTT KANK3 AK2 SIPA1L3 ARMC3 SCRT1 PLEKHG6 GEMIN7 KSR1 ZC3H12B RPL24 DGCR6 HFE NES APOA5 ALPK3 PLA2G12A SYT1 EPB41L3 PEX26 MRPS26 XRCC1 LRRC4B SYNGR4 CAMKK2 RPTOR CPNE6 UBASH3B ATP2B2 FERMT1 PPP1R18 HSPA6 HPS6 MUC1 ABCC1 PTPRN LANCL1 JAML NDRG1 DENND2D ALKBH2 PITPNM2 SLC16A3 SPRYD3 CYP4F2 DENND2A HSFX1 CRYM GREB1L PLEKHA2 SLCO2B1 ANO10 HSD3B2 RASL11A NAAA KIF13B GLO1 SPTLC3 BLNK IQGAP2 SYNGR2 RDX GABBR1 ACP2 TNNI2 RAD54L SLC2A4RG TLK1 UACA FHL2 FBXW4 ADCY9 ATP1B3 GNS MICALL2 PREB NOP53 PTPN9 C11orf65 ANXA3 CD99L2 BMP2K SLC39A10 DPP7 KLF10 GPSM1 FLNB ANKRD26 AMT DENND6B SFN BAIAP3 OR2I1 UGT1A7 EPHA1 DHRS9 ABCB8 STX8 SPIB ARMH3 CALB1 GREM1 ELOVL6 PSMB10 COA3 FSTL1 IFT27 NFIA INTS2 BAIAP2L2 ZNF398 TMEM45B GALNT2 NAPRT ZBTB32 ICMT POLE MPZL2
Column: 41419_2024_6690_MOESM6_ESM.xlsx-Down_0_5-CTL_FOLFIRI_x_CTL_NT_Unique

Paper: PMC11063186 (part 1 of 2)
